Paper: PMC5341564
Gene lists read by software from the paper's tables and supplementary files (Rummagene). Names were converted to human gene symbols, whatever the organism studied; row order is not kept.

Column: srep43632.nxml--Gene_Symbol
Caption: However, SBPpc targeted only 11 CVD disease genes, ~3.7% of the total disease genes. **Table 1**  CVD disease genes targeted by SBP’s plasma absorbed compounds (SBPpc)COL1A1CYP2C9ESR2ICAM1LDLRMMP9NOS3COX-2TGFB1TLR4VCAM1
Genes (11): COL1A1, CYP2C9, ESR2, ICAM1, LDLR, MMP9, NOS3, PTGS2, TGFB1, TLR4, VCAM1
